Paper: PMC10667439
Gene lists read by software from the paper's tables and supplementary files (Rummagene). Names were converted to human gene symbols, whatever the organism studied; row order is not kept.

Column: Table_1.xls-Metabolism-related_gene-Metabolism-related_gene
Caption: genes and 1,111 metabolism-related genes were acquired from the Molecular Signatures Database (MSigDB; https://www.gsea-msigdb.org/gsea/msigdb/index.jsp) (**Supplementary Table 1**)  Click here for additional data file
Genes (1105): AACS AADAT AANAT ABAT ACAA1 ACAA2 ACACA ACACB ACADL ACADM ACADS ACADSB ACADVL ACAT1 ACAT2 ACER1 ACER2 ACER3 ACHE ACKR3 ACMSD ACO1 ACO2 ACOT12 ACOX1 ACOX3 ACP1 ACP2 ACP3 ACP4 ACP5 ACP6 ACSL1 ACSL3 ACSL4 ACSL5 ACSL6 ACSM1 ACSM2A ACSM3 ACSM4 ACSM5 ACSS1 ACSS2 ACSS3 ACY1 ACY3 ACYP1 ACYP2 ADA ADCY1 ADCY10 ADCY2 ADCY3 ADCY4 ADCY5 ADCY6 ADCY7 ADCY8 ADCY9 ADH1A ADH1B ADH1C ADH4 ADH5 ADH6 ADH7 ADI1 ADK ADM ADO ADORA2B ADPRM ADSL ADSS1 ADSS2 AFMID AGK AGL AGMAT AGPAT1 AGPAT2 AGPAT3 AGPAT4 AGPS AGXT AGXT2 AHCY AHCYL1 AHCYL2 AK1 AK2 AK3 AK4 AK5 AK7 AKAP12 AKR1A1 AKR1B1 AKR1B10 AKR1C1 AKR1C2 AKR1C3 AKR1C4 ALAD ALAS1 ALAS2 ALDH18A1 ALDH1A1 ALDH1A2 ALDH1A3 ALDH1B1 ALDH2 ALDH3A1 ALDH3A2 ALDH3B1 ALDH3B2 ALDH4A1 ALDH5A1 ALDH6A1 ALDH7A1 ALDH9A1 ALDOA ALDOB ALDOC ALLC ALOX12 ALOX12B ALOX15 ALOX15B ALOX5 AMD1 AMDHD1 AMDHD2 AMPD1 AMPD2 AMPD3 AMT AMY1A AMY1B AMY1C AMY2A AMY2B ANGPTL4 ANKZF1 ANPEP ANXA2 AOC1 AOC2 AOC3 AOX1 APIP APRT ARG1 ARG2 ARSA ASAH1 ASAH2 ASL ASMT ASNS ASPA ASS1 ATF3 ATIC ATP7A AWAT2 AZIN2 B3GALT6 B4GALNT2 B4GALT1 B4GALT2 B4GALT6 BAAT BCAN BCL2 BCO1 BDH1 BDH2 BGN BHLHE40 BHMT BLVRA BLVRB BNIP3L BPNT1 BRS3 BST1 BTG1 BUD23 CA1 CA12 CA13 CA14 CA2 CA3 CA4 CA5A CA5B CA6 CA7 CA8 CA9 CAD CANT1 CASP6 CAT CAV1 CAVIN1 CAVIN3 CBR1 CBR3 CBS CCN1 CCN2 CCN5 CCNG2 CD38 CDA CDIPT CDKN1A CDKN1B CDKN1C CDO1 CDS1 CDS2 CEL CERK CES1 CES2 CES5A CHAT CHDH CHIA CHIT1 CHKA CHKB CHPT1 CHST11 CHST12 CHST13 CHST2 CHST3 CITED2 CKB CKM CKMT1A CKMT1B CKMT2 CMAS CMPK1 CMPK2 CNDP1 COL5A1 COMT COX10 COX15 CP CPOX CPS1 CPT1A CPT1B CPT1C CPT2 CRLS1 CS CSAD CSRP2 CTH CTPS1 CTPS2 CXCR4 CYB5R1 CYB5R3 CYP1A1 CYP1A2 CYP1B1 CYP26A1 CYP26B1 CYP26C1 CYP2A13 CYP2A6 CYP2A7 CYP2B6 CYP2C18 CYP2C19 CYP2C8 CYP2C9 CYP2D6 CYP2E1 CYP2F1 CYP2J2 CYP2S1 CYP2U1 CYP3A4 CYP3A43 CYP3A5 CYP3A7 CYP4A11 CYP4A22 CYP4F2 CYP4F3 DAO DBH DCK DCN DCT DCTD DDC DDIT3 DDIT4 DDO DEGS1 DEGS2 DGAT1 DGAT2 DGKA DGKB DGKD DGKE DGKG DGKH DGKI DGKQ DGKZ DGUOK DHDH DHODH DHRS3 DHRS4 DHRS4L2 DHRS9 DLAT DLD DMGDH DNMT1 DNMT3A DNMT3B DNMT3L DPYD DPYS DPYSL4 DTNA DTYMK DUSP1 DUT EARS2 ECHS1 ECI1 ECI2 EDN2 EFNA1 EFNA3 EGFR EHHADH ENO1 ENO2 ENO3 ENOPH1 ENPP1 ENPP2 ENPP3 ENPP6 ENPP7 ENTPD1 ENTPD2 ENTPD3 ENTPD4 ENTPD5 ENTPD6 ENTPD8 EPHX1 EPHX2 EPRS1 ERO1A ERRFI1 ETNK1 ETNK2 ETS1 EXT1 F3 FADS2 FAH FAM162A FBP1 FBP2 FCSK FECH FHIT FLAD1 FMO1 FMO2 FMO3 FMO4 FMO5 FOS FOSL2 FOXO3 FPGT FTCD FTH1 FTMT G6PC1 G6PC2 G6PD GAA GAD1 GAD2 GAL3ST1 GALC GALE GALK1 GALK2 GALT GAMT GANC GAPDH GAPDHS GART GATM GBA1 GBA3 GBE1 GCAT GCDH GCK GCLC GCLM GCNT2 GDA GFPT1 GFPT2 GFUS GGCT GGT1 GGT5 GGT6 GGT7 GK GK2 GLA GLB1 GLDC GLO1 GLRX GLS GLS2 GLUD1 GLUD2 GLUL GLYCTK GMDS GMPPA GMPPB GMPR GMPR2 GMPS GNE GNMT GNPAT GNPDA1 GNPDA2 GNPNAT1 GOT1 GOT2 GPAM GPAT2 GPAT3 GPAT4 GPC1 GPC3 GPC4 GPD1 GPD1L GPD2 GPI GPT GPT2 GPX1 GPX2 GPX3 GPX4 GPX5 GPX6 GPX7 GRHPR GSR GSS GSTA1 GSTA2 GSTA3 GSTA4 GSTA5 GSTK1 GSTM1 GSTM2 GSTM3 GSTM4 GSTM5 GSTO1 GSTO2 GSTP1 GSTT1 GSTT2 GSTZ1 GUCY1A1 GUCY1A2 GUCY1B1 GUCY2C GUCY2D GUCY2F GUK1 GUSB GYS1 GYS2 HAAO HACL2 HADH HADHA HADHB HAGH HAGHL HAL HAO1 HAO2 HAS1 HCCS HDC HDLBP HEMK1 HEXA HEXB HGD HIBCH HK1 HK2 HK3 HMBS HMGCL HMGCS1 HMGCS2 HMOX1 HMOX2 HNMT HOXB9 HPD HPGDS HPRT1 HS3ST1 HSPA5 HYI IDH1 IDH2 IDO1 IDO2 IDS IER3 IGFBP1 IGFBP3 IL4I1 IL6 IMPA1 IMPA2 IMPDH1 IMPDH2 INHA INMT INPP1 INPP4A INPP4B INPP5A INPP5B INPP5E INPP5J INPP5K INPPL1 IPMK IPPK IRS2 ISG20 ISYNA1 ITPA ITPK1 ITPKA ITPKB JMJD6 JMJD7-PLA2G4B JUN KDELR3 KDM3A KDSR KHK KIF5A KLF6 KLF7 KLHL24 KMO KYNU L2HGDH LALBA LAP3 LARGE1 LCAT LCLAT1 LCMT1 LCMT2 LCT LDHA LDHAL6A LDHAL6B LDHB LDHC LDHD LIPC LIPF LIPG LOX LPCAT1 LPCAT2 LPCAT3 LPCAT4 LPGAT1 LPL LRAT LTA4H LTC4S LXN LYPLA1 LYPLA2 MAFF MAOA MAOB MAP3K1 MARS2 MAT1A MAT2A MAT2B MBOAT1 MBOAT2 MBOAT7 MCEE MDH1 MDH2 ME1 ME2 ME3 METTL2B METTL6 MGAM MGLL MGST1 MGST2 MGST3 MIF MINPP1 MIOX MLYCD MMAB MMUT MPI MPST MT1E MT2A MTAP MTHFD1 MTHFD1L MTHFD2 MTHFD2L MTMR1 MTMR2 MTMR6 MTMR7 MTR MXI1 MYH9 NAA80 NADK NADSYN1 NAGK NAGS NAMPT NANP NANS NAT1 NAT2 NCAN NDRG1 NDST1 NDST2 NEDD4L NEU1 NEU2 NEU3 NEU4 NFIL3 NIT2 NME1 NME1-NME2 NME2 NME3 NME4 NME5 NME6 NME7 NMNAT1 NMNAT2 NMNAT3 NMRK1 NNMT NNT NOCT NOS1 NOS2 NOS3 NPL NPR1 NPR2 NR3C1 NT5C NT5C1A NT5C1B NT5C2 NT5C3A NT5E NT5M NUDT12 NUDT2 NUDT5 NUDT9 OAT OCRL ODC1 OGDH OGDHL OPLAH OTC OXCT1 OXCT2 P4HA1 P4HA2 P4HA3 PAFAH1B1 PAFAH1B2 PAFAH1B3 PAFAH2 PAH PAICS PAM PAPSS1 PAPSS2 PC PCCA PCCB PCK1 PCK2 PCYT1A PCYT1B PCYT2 PDE10A PDE11A PDE1A PDE1B PDE1C PDE2A PDE3A PDE3B PDE4A PDE4B PDE4D PDE5A PDE6A PDE6B PDE6C PDE6D PDE7A PDE7B PDE8A PDE8B PDE9A PDGFB PDHA1 PDHA2 PDHB PDK1 PDK3 PEMT PFAS PFKFB1 PFKFB2 PFKFB3 PFKFB4 PFKL PFKM PFKP PGAM2 PGD PGF PGK1 PGM1 PGM2 PGM2L1 PGM3 PGP PGS1 PHGDH PHKG1 PHOSPHO1 PHPT1 PI4KA PI4KB PIK3C2A PIK3C2B PIK3C2G PIK3C3 PIK3CA PIK3CB PIK3CD PIK3CG PIKFYVE PIM1 PIP4K2A PIP4K2B PIP4K2C PIP5K1A PIP5K1B PIP5K1C PIPOX PISD PKLR PKM PKP1 PLA2G10 PLA2G12A PLA2G12B PLA2G15 PLA2G1B PLA2G2A PLA2G2C PLA2G2D PLA2G2E PLA2G2F PLA2G3 PLA2G4A PLA2G4B PLA2G4E PLA2G5 PLA2G6 PLA2G7 PLAC8 PLAUR PLCB1 PLCB2 PLCB3 PLCB4 PLCD1 PLCD3 PLCD4 PLCE1 PLCG1 PLCG2 PLCZ1 PLD1 PLD2 PLIN2 PLPP1 PLPP2 PLPP3 PMM1 PMM2 PNLIP PNLIPRP1 PNLIPRP2 PNMT PNP PNPLA3 PNPLA4 PNPT1 PNRC1 POLA1 POLA2 POLD1 POLD2 POLD3 POLD4 POLE POLE2 POLE3 POLE4 POLR1A POLR1B POLR1C POLR1D POLR1E POLR1H POLR2A POLR2B POLR2C POLR2D POLR2E POLR2F POLR2G POLR2H POLR2I POLR2J POLR2J2 POLR2J3 POLR2K POLR2L POLR3A POLR3B POLR3C POLR3D POLR3F POLR3G POLR3GL POLR3H POLR3K PPARGC1A PPAT PPFIA4 PPOX PPP1R15A PPP1R3C PRDX5 PRDX6 PRIM1 PRIM2 PRKCA PRODH PRODH2 PRPS1 PRPS1L1 PRPS2 PRUNE1 PSAT1 PSPH PTDSS1 PTDSS2 PTEN PTGDS PTGES PTGES2 PTGIS PTGS1 PTGS2 PYCR1 PYCR2 PYCR3 PYGB PYGL PYGM QPRT RBPJ RDH10 RDH11 RDH12 RDH16 RDH5 RDH8 RENBP RETSAT RFK RORA RPE65 RRAGD RRM1 RRM2 RRM2B S100A4 SAP30 SARDH SAT1 SAT2 SCARB1 SCLY SDC2 SDC3 SDC4 SDS SELENBP1 SEPHS1 SEPHS2 SERPINE1 SGMS1 SGMS2 SGPL1 SGPP1 SGPP2 SHMT1 SHMT2 SI SIAH2 SLC25A1 SLC2A1 SLC2A3 SLC2A5 SLC37A4 SLC6A6 SMPD1 SMPD2 SMPD3 SMPD4 SMS SORD SPHK1 SPHK2 SPTLC1 SPTLC2 SRM SRPX SRR STBD1 STC1 STC2 SUCLA2 SUCLG1 SUCLG2 SULT1A1 SULT1A2 SULT1A3 SULT1A4 SULT1E1 SULT2B1 SUOX SYNJ1 SYNJ2 TAT TBXAS1 TDO2 TES TGFB3 TGFBI TGM2 TH TIPARP TK1 TK2 TKFC TKTL1 TMEM45A TNFAIP3 TPBG TPD52 TPH1 TPH2 TPI1 TPMT TPO TPST2 TRDMT1 TREH TRMT11 TXNDC12 TXNRD1 TXNRD2 TYMP TYMS TYR TYRP1 UAP1 UCK1 UCK2 UCKL1 UGCG UGDH UGP2 UGT1A1 UGT1A10 UGT1A3 UGT1A4 UGT1A5 UGT1A6 UGT1A7 UGT1A8 UGT1A9 UGT2A1 UGT2A3 UGT2B10 UGT2B11 UGT2B15 UGT2B17 UGT2B28 UGT2B4 UGT2B7 UGT8 UMPS UPB1 UPP1 UPP2 UPRT URAD UROC1 UROD UROS UXS1 VEGFA VHL VLDLR WARS1 WARS2 WSB1 XDH XPNPEP1 ZFP36 ZNF292

Column: Table_1.xls-Hypoxia-related_gene-Hypoxia-related_gene
Genes (471): ABCB1 ACAT1 ACKR3 ACOT7 ADM ADORA2B AJUBA AK2 AK3 AK4 AKAP12 ALDH1A1 ALDH1A3 ALDOA ALDOB ALDOC AMPD3 ANG ANGPT1 ANGPT2 ANGPTL4 ANKRD37 ANKZF1 ANLN ANXA1 ANXA2 ANXA5 APEX1 ARHGAP5 ARNT ARSL ART1 ATF3 ATP7A B3GALT6 B4GALNT2 BACE2 BATF3 BCAN BCL2 BCL2L1 BCL2L2 BGN BHLHE40 BHLHE41 BIK BIRC2 BNIP3 BNIP3L BPI BRS3 BTG1 CA12 CA9 CALD1 CASP6 CAV1 CAVIN1 CAVIN3 CCL2 CCN1 CCN2 CCN5 CCNG2 CCT6A CD99 CDKN1A CDKN1B CDKN1C CDKN3 CHCHD2 CHST2 CHST3 CITED2 CLK1 CNOT7 COL4A5 COL5A1 COL5A2 COL5A3 CORO1C CP CREBBP CSRP2 CTSD CTSV CUL2 CXCL12 CXCL8 CXCR1 CXCR2 CXCR4 DCN DDIT3 DDIT4 DKC1 DPYSL4 DR1 DTNA DUSP1 EDN1 EDN2 EFNA1 EFNA3 EGF EGFR EGLN1 EGLN2 EGLN3 EGR1 EIF4A3 ELF3 ELL2 ELOB ELOC ENG ENO1 ENO2 ENO3 ENPEP EP300 EPAS1 EPO ERO1A ERRFI1 ESRP1 ETS1 EXT1 F3 FABP5 FAM162A FBP1 FGF2 FGF3 FKBP4 FLT1 FN1 FOS FOSL2 FOXO3 FTL GAA GALK1 GAPDH GAPDHS GBE1 GCK GCNT2 GLRX GPC1 GPC3 GPC4 GPI GPRC5A GRHPR GYS1 HACL2 HAP1 HAS1 HBP1 HDAC1 HDAC9 HDLBP HERC3 HERPUD1 HEXA HGF HIF1A HIF1AN HIF3A HIGD1A HILPDA HK1 HK2 HLA-DQB1 HMOX1 HMOX2 HOXB9 HS3ST1 HSPA5 HSPD1 HSPH1 HYOU1 ICAM1 ID2 IDS IER3 IFI27 IGF2 IGFBP1 IGFBP2 IGFBP3 IGFBP5 IL6 INHA INSIG1 IRF6 IRS2 ISG20 ITGA5 JMJD6 JUN KDELR3 KDM3A KDR KIF20A KIF4A KIF5A KLF6 KLF7 KLHL24 KRT14 KRT18 KRT19 L1CAM LALBA LARGE1 LDHA LDHB LDHC LEP LGALS1 LIMD1 LONP1 LOX LRP1 LRP8 LRRC42 LXN MAD2L2 MAFF MAP3K1 MAP4 MAP7D1 MCTS1 MET MIF MMP13 MMP2 MMP7 MPI MRGBP MRPL13 MRPL15 MRPS17 MT-CO1 MT-CO2 MT1E MT2A MUC1 MXI1 MYH9 NAGK NCAN NDRG1 NDST1 NDST2 NEDD4L NFIL3 NFKB1 NFKB2 NOCT NOS1 NOS2 NOS3 NR3C1 NR4A1 NSG1 NT5E ODC1 P4HA1 P4HA2 PAICS PAM PCK1 PDGFA PDGFB PDK1 PDK3 PFKFB1 PFKFB3 PFKFB4 PFKL PFKP PGAM1 PGAM2 PGF PGK1 PGK2 PGM1 PGM2 PHKG1 PIM1 PIM2 PKLR PKM PKP1 PLAC8 PLAU PLAUR PLIN2 PLOD2 PNN PNP PNRC1 POLM PPARA PPARGC1A PPAT PPFIA4 PPP1R15A PPP1R3C PRDX5 PRKCA PROK1 PRPS1 PSMA1 PSMA2 PSMA3 PSMA4 PSMA5 PSMA6 PSMA7 PSMA8 PSMB1 PSMB10 PSMB11 PSMB2 PSMB3 PSMB4 PSMB5 PSMB6 PSMB7 PSMB8 PSMB9 PSMC1 PSMC2 PSMC3 PSMC4 PSMC5 PSMC6 PSMD1 PSMD10 PSMD11 PSMD12 PSMD13 PSMD14 PSMD2 PSMD3 PSMD4 PSMD5 PSMD6 PSMD7 PSMD8 PSMD9 PSME1 PSME2 PSME3 PSME4 PSMF1 PSRC1 PTGS1 PTGS2 PYGM QSOX1 RBPJ RBX1 RELA RIOK3 RNASEL RORA RP1 RPL36A RPS27A RRAGD RRP9 S100A4 SAP30 SAT1 SCARB1 SDC2 SDC3 SDC4 SEC61G SELENBP1 SEM1 SERPINB2 SERPINE1 SGSM2 SHCBP1 SIAH2 SIN3A SIRPA SLC16A1 SLC16A2 SLC20A1 SLC25A1 SLC25A32 SLC2A1 SLC2A3 SLC2A5 SLC37A4 SLC3A2 SLC6A16 SLC6A6 SLC6A8 SORL1 SPP1 SRPX SRSF6 STBD1 STC1 STC2 SULT2B1 SYT7 TAGLN TBPL1 TCEAL1 TEK TES TF TFF3 TFRC TGFA TGFB1 TGFB3 TGFBI TGM2 TH THBS1 THBS2 TIMM17A TIPARP TKTL1 TMEM45A TNFAIP3 TP53 TPBG TPD52 TPI1 TPST2 TUBA1A TUBA1C TUBB6 TXN TXNIP UBA52 UBB UBC UBE2D1 UBE2D2 UBE2D3 UGP2 UMPS UTP11 VEGFA VEGFB VEGFC VHL VIM VLDLR VPS11 WSB1 WTIP XPNPEP1 XRCC5 XRCC6 YKT6 ZFP36 ZNF292 ZNRD2

Column: Table_3.xls-Sheet1-id
Caption: regression analysis was performed and a total number of 115 prognosis-related HMRGs were identified (**Supplementary Table 3**)  Click here for additional data file
Genes (115): ABAT ABCB1 ACADM ACADSB ACAT1 ACSM3 ACSM5 ADA ADH6 AGMAT AK3 ALAD ALDH1B1 ALDH5A1 ALDH6A1 ALDOB ALOX5 ANKZF1 AOC1 AOX1 BNIP3 CA2 CA4 CAT CAVIN3 CDS1 CHDH CHST11 COL4A5 COL5A1 CYP1B1 CYP2J2 CYP4A11 CYP4A22 CYP4F3 DGKZ DLD EDN1 EFNA3 ENO2 ENPEP ENPP2 EPHX2 ERO1A ETNK2 F3 FABP5 FBP1 FECH FLT1 FMO4 FMO5 G6PC1 GAPDH GATM GOT1 GPC4 GPD1L HADH HAO2 HIBCH HMGCS2 HOXB9 IL4I1 IRF6 ISG20 KRT19 L1CAM L2HGDH LCAT LDHD LGALS1 MAOA MIOX MPI NDRG1 NEDD4L NFKB2 NNMT NNT NR4A1 OGDHL OXCT1 PAH PCCA PCK1 PCK2 PFKM PIP5K1B PLAU PLAUR PLCB2 PLCG2 PLIN2 PLOD2 PNP PPARGC1A PSAT1 PTGDS PTGES RRM2 SERPINE1 SORL1 SUCLA2 SUCLG2 SULT2B1 TEK TGFA TGFB1 TGFBI TMEM45A TREH TUBB6 TYMP UGT8
